Paper: PMC8073162
Source: Rummagene, which extracts columns of genes from supplementary tables. Genes are given as human symbols even where the study used another organism, and not in the table's order.

Column: cancers-13-01961.nxml--Unnamed_0; cancers-13-01961.nxml--Gene
Caption: and investigated experimentally in cell lines to reveal mechanisms of deregulation and downstream activities. **Table 2**  Aberrantly expressed NKL homeobox genes in leukemia/lymphoma cell lines. This table lists hematopoietic cell lines in which particular NKL homeobox genes are overexpressed. Additionally, the corresponding disease and potentially relevant information are given. NKL-code members are indicated by gray background, genes not represented on the analyzed expression array are indicated in blueBARHL1BARHL2BARX1BARX2BSXDBX1DBX2DLX1DLX2HPB-ALLDLX3DLX4DLX5DLX6EMX1EMX2EN1EN2HHEXRPMI-8402HLXDOHH-2OCI-LY19NU-DHL-1SEMDELKI-JKL-82SR-786SU-DHL-1SUP-M2HMX1HMX2MOLM-13MV4-11697REHHMX3LBX1LBX2MSX1GRANTA-519JEKO-1REC-1LOUCYMSX2NANOGNKX1-1NKX1-2NKX2-1NKX2-2NKX2-3NKX2-4NKX2-5PEERNKX2-6NKX2-8NKX3-1MOLT-4PER-117PF-392OCI-LY9NKX3-2NKX6-1NKX6-2NKX6-3NOTOTLX1TLX2TLX3VAX1VAX2VENTX
Genes (37): BARHL1, BARX1, BARX2, DLX1, DLX2, DLX3, DLX4, DLX5, DLX6, EMX1, EMX2, EN1, EN2, HHEX, HLX, HMX1, HMX2, LBX1, MSX1, MSX2, NANOG, NKX1-1, NKX2-1, NKX2-2, NKX2-3, NKX2-5, NKX2-8, NKX3-1, NKX3-2, NKX6-1, NKX6-2, NKX6-3, TLX1, TLX2, TLX3, VAX2, VENTX
